Gene lists read by software from the paper's tables and supplementary files (Rummagene). Names were converted to human gene symbols, whatever the organism studied; row order is not kept.

Genes (1444): A1BG, A4GALT, AARD, ABAT, ABCB9, ABCC2, ABCC3, ABCC6, ABCG1, ABCG2, ABHD4, ABHD8, ABTB1, ABTB2, ACAA1, ACADS, ACAP1, ACBD4, ACCS, ACOT1, ACOT7, ACSF2, ACSL1, ACSS1, ACSS3, ACVR1C, ACYP2, ADAMTS13, ADAMTS2, ADAMTS9, ADAMTSL4, ADGRA2, ADGRB3, ADGRF1, ADGRF5, ADGRL1, ADGRL3, ADHFE1, ADIRF, ADSS1, AGAP3, AGBL2, AGFG2, AGR2, AGT, AHDC1, AHRR, AJM1, AK5, AK9, AKIRIN1, AKNA, AKR1C1, AKR1C3, ALAD, ALDH2, ALDH3A1, ALDH3A2, ALDOC, ALKBH7, ALPK1, AMDHD1, AMPD3, AMT, AMY2B, ANGPT1, ANGPTL2, ANK3, ANKDD1A, ANKEF1, ANKH, ANKRD29, ANKRD35, ANKRD9, ANO8, ANXA11, ANXA4, AOPEP, APBB1, APBB3, APC2, APH1B, APLP1, APOBEC3F, APOC1, APOE, APOM, AQP3, AQP5, AR, ARFGEF3, ARHGAP24, ARHGAP25, ARHGAP27, ARHGAP30, ARHGAP4, ARHGAP40, ARHGAP9, ARHGEF10L, ARHGEF3, ARHGEF37, ARHGEF40, ARIH1, ARLN, ARMC2, ARMC9, ARMCX1, ARMCX2, ARRB1, ARRB2, ARRDC1, ARRDC4, ARSD, ARSG, ARSL, ASAP3, ASIC1, ASS1, ATG14, ATL1, ATOH8, ATOSA, ATP2A3, ATP6V0D2, ATP6V1G2, ATP8A1, ATP8A2, AXIN2, B3GALT4, B3GNT7, B3GNT8, B4GALNT3, B9D1, BABAM2, BAG1, BAHCC1, BAMBI, BATF, BAZ2B, BBC3, BBS1, BBS10, BBS12, BBS2, BBS9, BCAM, BCAS3, BCL6, BCL9, BCO2, BCR, BDH2, BEX2, BEX3, BFSP1, BHLHE41, BIN1, BLOC1S3, BLOC1S4, BLVRA, BLVRB, BMERB1, BMF, BMP4, BORCS5, BPHL, BRD3OS, BSN, BTBD2, BTBD8, BTBD9, BTG1, C11orf71, C11orf86, C17orf107, C1QTNF6, C20orf96, C3orf18, C8orf82, C9orf152, CA11, CA12, CABIN1, CABLES1, CACFD1, CACNA1H, CACNA2D4, CACNG6, CADPS2, CALCOCO1, CALHM3, CAMK2D, CAPN1, CAPN11, CAPN5, CAPS, CAPZB, CARD16, CASP10, CASP9, CASTOR2, CAT, CATSPER1, CATSPERG, CAVIN3, CBARP, CBLB, CBR1, CBX4, CBY2, CC2D2A, CCDC102A, CCDC102B, CCDC106, CCDC125, CCDC148, CCDC157, CCDC24, CCDC28B, CCDC71L, CCDC85B, CCL26, CCNB3, CCNDBP1, CCNG2, CCNP, CCR1, CCS, CCSER1, CD22, CD9, CD96, CD99L2, CDH13, CDK20, CDKN1B, CDKN1C, CDR2L, CELSR1, CEP126, CEP19, CEP68, CERS4, CFAP184, CFAP251, CFAP263, CFAP300, CFAP43, CFAP57, CFAP69, CFB, CFI, CFP, CGN, CGNL1, CHIC1, CHMP2A, CHN2, CHST9, CIMAP1B, CITED1, CLBA1, CLDN2, CLDN3, CLIC2, CLIC3, CLSTN3, CLTCL1, CLU, CLYBL, CMTM8, CNTN1, CNTNAP1, CNTNAP3, CNTNAP3B, COG6, COL16A1, COL4A6, COL6A1, COL6A3, COL7A1, COL9A2, COL9A3, COLGALT2, COLQ, CORO1B, CORO2A, CORO6, CPE, CPEB2, CPEB3, CPNE5, CPNE7, CPQ, CPT1C, CPT2, CPVL, CRACDL, CRACR2B, CRAT, CREB3L1, CREBRF, CRIP2, CROT, CSF1, CSPG4, CSRNP3, CST1, CST2, CST3, CST4, CSTPP1, CTF1, CTHRC1, CTNND1, CTSD, CTSF, CUL7, CXXC4, CYB561, CYB5D2, CYBA, CYP1A1, CYP27A1, CYP27B1, CYP39A1, CYP3A5, CYTH1, CYTH2, CYTH4, DAAM1, DAB2, DACH1, DACT3, DALRD3, DAPK1, DBN1, DBNDD1, DBP, DCAF5, DDAH2, DDIT4, DECR1, DECR2, DENND11, DENND2B, DENND4C, DEPP1, DGAT2, DGKA, DHDH, DHRS12, DHRS4, DHRS7, DHX40, DIP2C, DISP3, DLG3, DLG4, DLG5, DMD, DNAAF11, DNAAF3, DNAAF4, DNAAF9, DNAH1, DNAH12, DNAH7, DNAI3, DNAI4, DNAI7, DNAJB2, DNAJC22, DNAJC4, DNAL4, DNER, DNMT3A, DOCK11, DOCK6, DOK4, DOK6, DOP1B, DORIP1, DPCD, DQX1, DRAM1, DRC12, DRC4, DRC9, DSC2, DTX3, DUOX1, DUOX2, DUSP28, DUSP4, DYNC2H1, DYNC2I1, DYNC2LI1, DYRK1B, DYRK2, DZANK1, DZIP1, ECH1, ECM1, EEF1A2, EEIG1, EEPD1, EFCAB13, EFCAB5, EFCAB7, EHD3, ELAC1, ELF3, EMC10, EMILIN1, EML1, ENDOV, ENO3, ENO4, ENPP1, ENTPD3, EPHA4, EPHA7, EPHB3, EPHB4, EPHB6, EPHX1, ERBB3, ERBB4, ERCC6, ERICH2, ERMP1, ETFB, ETV1, EXD3, EXOC4, EXOC6B, EYS, F13A1, F2RL3, F8, FABP4, FAM149B1, FAM167A, FAM171A2, FAM217B, FAM222A, FAM227B, FAM228B, FAM229B, FAM234A, FAM43A, FAM47E, FAM89B, FANK1, FAXDC2, FBXL15, FBXL19, FBXO2, FBXO32, FBXO36, FBXW4, FCGRT, FCHSD1, FDXR, FEZF1, FGD3, FGF14, FGGY, FHDC1, FHL1, FIBCD1, FKBP7, FLRT2, FLVCR2, FMO4, FMO5, FNBP1L, FNDC4, FOXO1, FOXO4, FOXQ1, FRAT1, FRAT2, FRK, FRMD4B, FRY, FSCN2, FSIP1, FUZ, FYCO1, FYN, FZD4, FZD8, GABBR1, GABRB1, GABRR2, GAL3ST4, GALNT12, GALNT16, GALNT5, GBP2, GCA, GCC2, GCHFR, GCKR, GCNT1, GDF15, GFAP, GGCX, GGN, GGPS1, GGT1, GHDC, GLB1L, GLCCI1, GLDN, GMFG, GMIP, GNPTG, GPR153, GPR162, GPR173, GPRC5C, GPRIN3, GPSM3, GRAMD4, GRB2, GRIK2, GRIN2A, GRN, GSE1, GSN, GSPT2, GSTA4, GSTM4, GSTO2, GYPC, H1-10, H2AJ, HAS2, HCAR1, HDAC5, HECTD3, HECW1, HECW2, HES7, HEXIM2, HEY1, HHIPL2, HIC1, HID1, HMGCL, HMOX1, HOMER3, HOOK2, HPCAL4, HPGD, HS6ST3, HSF4, HSPB1, HTATIP2, HVCN1, HYDIN, ICA1, ICAM1, IDH3G, IDUA, IER5L, IFI27, IFI35, IFITM1, IFITM10, IFNLR1, IFT140, IFT172, IFT27, IFT38, IFT43, IFT46, IFT57, IFT70A, IFT80, IFTAP, IGFBP6, IGSF9, IL11RA, IL17RC, IL17RE, INAFM1, ING4, INHBB, INPPL1, INTS6L, INTU, IP6K2, IQSEC2, IQUB, IRAG1, IRF2BP2, IRF2BPL, IRF9, IRX5, ISG20, ISM1, ISYNA1, ITGA7, ITGB3, ITGB4, ITGB5, ITIH4, ITLN1, JAKMIP2, JUND, JUP, KAZALD1, KCNA6, KCNAB2, KCNH8, KCNIP2, KCNMA1, KCNMB4, KCNN4, KCNT2, KCTD17, KDM4B, KIAA0825, KIF13A, KIF3A, KIF3C, KIFC2, KLC4, KLF17, KLHDC8B, KLHL24, KLHL3, KLHL31, KLHL32, KLHL41, KLRC3, KPNA5, KPNA7, KRABD2, KRCC1, KRT15, KRT19, KRT86, L1CAM, LAMB2, LBH, LCA5, LCTL, LDB1, LDB3, LDHD, LDOC1, LEFTY1, LFNG, LGALS3, LGALS9, LGALSL, LGR5, LHPP, LIAT1, LIMD2, LLGL2, LMBR1L, LMBRD1, LMCD1, LMF1, LMNTD2, LMO2, LMO3, LMTK3, LNX1, LOX, LOXL2, LPCAT4, LRCH4, LRP12, LRP1B, LRP5, LRRC23, LRRC27, LRRC36, LRRC39, LRRC73, LRSAM1, LTBP1, LTBP3, LTK, LURAP1L, LXN, LY6E, LY75, LYG1, LYRM9, LYZ, LZTS1, LZTS2, MACC1, MACROD1, MAD1L1, MAGED1, MAGED2, MAGEH1, MAGI1, MAGIX, MAL, MAMDC2, MAML3, MAN2B2, MANBA, MANSC1, MAP1A, MAP1LC3A, MAP2, MAP2K2, MAP2K6, MAP3K12, MAP3K8, MAPK15, MAPK8IP1, MAPK8IP3, MAPRE3, MARCKSL1, MARF1, MARK4, MAST3, MATCAP1, MCC, MDFI, MDH1B, MDK, MED18, MEF2C, MEGF11, MEGF8, MEI1, METRN, MGST3, MIB2, MICAL1, MIMS2, MINDY1, MLXIP, MLXIPL, MLYCD, MMP1, MMP11, MMP28, MORC4, MORN2, MPG, MPP2, MR1, MRC2, MRNIP, MROH6, MRPL36, MSLN, MSRB2, MTMR11, MVP, MXD4, MXI1, MXRA8, MYH15, MYL6B, MYO15B, MYO16, MYO18A, MYO1F, MYO7A, MYOM2, MYRF, NACC2, NAGK, NAPSA, NARF, NAT14, NAV2, NBEA, NCK2, NCKAP5L, NCMAP, NDRG1, NDRG4, NDST3, NEBL, NEDD9, NELL2, NES, NET1, NEURL2, NFATC1, NFATC4, NFKBIL1, NGEF, NHERF1, NHLRC1, NHLRC3, NHLRC4, NICN1, NICOL1, NINJ2, NINL, NIPSNAP1, NKAIN2, NLGN3, NME3, NMNAT2, NMRK1, NOS3, NOTCH3, NOX5, NOXA1, NPAS1, NPDC1, NPHP4, NPY1R, NQO1, NR1H3, NR2F1, NR3C2, NR4A2, NRBP2, NRCAM, NREP, NRG2, NRP2, NTNG2, NUDT12, NUDT18, NUDT22, NUTM2A, NWD1, NYAP1, OAS1, OAS2, OASL, OBSCN, OBSL1, ODAD3, OLFML2A, OLFML3, OPLAH, OPRL1, ORAI3, OSBPL5, OSBPL7, OSCP1, OTOGL, OTUD5, OXLD1, P2RX1, P2RX6, P2RY6, P3H4, PAK6, PAN2, PARP3, PBLD, PBX1, PBX2, PBXIP1, PCBP3, PCDH17, PCDH18, PCDH20, PCDHB10, PCDHB13, PCDHB15, PCDHB2, PCDHB6, PCDHB8, PCDHB9, PCDHGA10, PCDHGA12, PCDHGA7, PCDHGA9, PCDHGB1, PCDHGB2, PCDHGB6, PCED1A, PCMTD2, PCNX2, PCSK1N, PCYOX1L, PDCD4, PDE4DIP, PDGFRB, PDK2, PDK4, PDZD7, PELI1, PEX39, PGF, PGGHG, PGM2L1, PGPEP1, PHETA1, PHEX, PHF21A, PHLDA3, PHLDB3, PHOSPHO1, PHYHD1, PHYHIP, PI16, PICK1, PIERCE1, PIEZO2, PIH1D2, PIK3C2B, PIK3IP1, PINK1, PIP4K2A, PIP5KL1, PITPNA, PITX1, PJVK, PKIG, PLA2G4C, PLA2G6, PLA2R1, PLAAT3, PLAAT4, PLCD1, PLCD3, PLCD4, PLCG1, PLCH1, PLCH2, PLD1, PLD2, PLEKHA4, PLEKHB1, PLEKHG2, PLEKHG4, PLEKHG5, PLEKHM1, PLIN1, PLLP, PLSCR4, PLTP, PLXDC2, PLXNA2, PLXNA3, PLXNB1, PLXNB3, PLXNC1, PMM1, PNPLA7, PNRC1, POLB, POLD4, PPARGC1A, PPFIA2, PPFIBP2, PPIC, PPL, PPM1M, PPM1N, PPP1R21, PRDX5, PRKCG, PRMT2, PROM2, PROS1, PRR5L, PRR7, PRRT2, PRSS35, PRX, PRXL2A, PSAP, PTGES, PTGS1, PTK2B, PTMS, PTP4A3, PTPRJ, PTPRR, PTPRS, PTRHD1, PWWP2B, PYCARD, PYROXD2, QPCT, RAB11FIP4, RAB17, RAB1B, RAB20, RAB37, RAB3A, RAB3D, RAB43, RABAC1, RABEP2, RABL2B, RALGDS, RALGPS1, RAPGEF3, RASD1, RASSF10, RASSF2, RASSF6, RCAN2, RCSD1, RDH5, REEP2, REEP6, RELL2, RERE, RESF1, RFXANK, RGL1, RGL2, RGS14, RGS4, RGS5, RGS9, RGS9BP, RHBDD2, RHOBTB1, RHPN1, RIBC1, RILP, RIMS3, RINL, RIPOR2, RNASET2, RNF112, RNF125, RNF150, RNF187, RNF208, RNF217, RNF224, RNF44, RNPEPL1, ROBO2, ROBO4, ROGDI, ROM1, RORB, RP1L1, RPP25L, RPS6KA2, RRAGA, RRAS, RTBDN, RTL8C, RTN2, S100A13, S100P, SACK1E, SALL2, SAMD13, SAMD15, SAMD5, SARDH, SARM1, SAT1, SATB1, SCAND1, SCARF1, SCD5, SCG2, SCIN, SCN3A, SCN5A, SCNN1A, SCP2, SCRN2, SDC2, SEC31B, SEL1L3, SELENOM, SELENOP, SELENOW, SELL, SELPLG, SEMA3B, SEMA3F, SEMA6A, SERPINB1, SERPINF2, SERPINI1, SESN1, SESN2, SESN3, SETBP1, SEZ6L2, SFRP1, SFXN3, SGCB, SH3BP1, SH3BP5, SH3D19, SH3PXD2B, SH3TC1, SHFL, SHISA2, SHISA4, SHISAL1, SHLD1, SHOX2, SHROOM2, SIAE, SIDT1, SIDT2, SIRT4, SKAP2, SLC12A7, SLC12A8, SLC14A1, SLC16A2, SLC16A5, SLC16A6, SLC1A7, SLC22A15, SLC22A31, SLC25A1, SLC25A27, SLC25A29, SLC27A1, SLC27A3, SLC29A3, SLC2A10, SLC2A11, SLC2A12, SLC2A6, SLC33A2, SLC37A2, SLC38A10, SLC3A1, SLC40A1, SLC43A2, SLC47A1, SLC47A2, SLC49A3, SLC4A11, SLC4A3, SLC5A12, SLC67A1, SLC6A9, SLC7A7, SLC9A9, SLFN5, SLITRK6, SMAD6, SMCO4, SMIM1, SMIM19, SMPD1, SMPDL3A, SNED1, SNPH, SNTB1, SNX33, SNX8, SOBP, SOS1, SOX12, SOX13, SOX2, SOX4, SP140, SPACA9, SPAG8, SPATA17, SPATA20, SPATA2L, SPATA6, SPATA7, SPATS2L, SPDEF, SPEF1, SPEG, SPINK4, SPIRE2, SPOCK3, SPRED2, SPRED3, SPRY1, SPSB3, SPTB, SQSTM1, SRC, SRGAP3, SRPX2, SSH3, SSPN, SSTR2, ST13, ST3GAL1, ST6GAL1, ST6GALNAC2, ST8SIA4, STAT2, STEAP3, STING1, STK11IP, STK32A, STK36, STON2, STOX2, STXBP2, SULT1C2, SUOX, SVIL, SWT1, SYBU, SYNGAP1, SYNGR2, SYNGR3, SYP, SYT11, SYT12, SYT17, SYT2, SYT9, SYTL1, SYTL2, TAGLN3, TBC1D16, TBC1D19, TBC1D8B, TBKBP1, TBXAS1, TCEA2, TCEA3, TCEAL8, TCF25, TCF4, TCN2, TCP11L2, TCTN1, TDRD6, TDRD7, TEAD2, TECPR2, TEF, TENT5A, TENT5C, TERT, TET1, TEX9, TFEB, TFF1, TFF2, TFF3, TGFB1, THAP8, THBS3, THBS4, THEMIS2, THRA, TIA1, TK2, TKFC, TLE3, TLE5, TLR9, TM7SF2, TMC6, TMC8, TMEM129, TMEM134, TMEM140, TMEM143, TMEM178A, TMEM187, TMEM225B, TMEM229B, TMEM232, TMEM255B, TMEM38A, TMEM44, TMEM63A, TMEM91, TMT1A, TNFRSF14, TNFSF12, TNFSF15, TNIK, TNNT1, TNS2, TNXB, TOB1, TOGARAM2, TOM1, TOX, TP53BP1, TP53I3, TP53INP1, TP53INP2, TP63, TPBG, TPD52L1, TPGS1, TPRG1, TRAF1, TRAF4, TRAK1, TRANK1, TRAPPC14, TRAPPC5, TRAPPC6B, TRAPPC9, TRIB1, TRIM2, TRIM22, TRIM3, TRNP1, TRPM4, TRPT1, TRPV2, TSC2, TSC22D1, TSC22D3, TSC22D4, TSGA10, TSNAXIP1, TSPAN1, TSPAN13, TSPAN19, TSPAN31, TSPAN8, TSPAN9, TSPYL2, TST, TSTD1, TTC21A, TTC28, TTLL1, TTLL3, TTYH3, TUBA1A, TUBB3, TUBG2, TWF2, TYMP, UBA7, UBE2H, UBE2L6, UBTD1, UBXN6, ULK1, UNC5CL, UPRT, USE1, USP27X, USP35, VAMP8, VASH1, VASN, VAT1, VAT1L, VGF, VIPR1, VMAC, VPS28, VPS37D, VPS4B, VPS9D1, VSIG1, VSIG2, VSNL1, VSTM2L, VWA1, VWA5B2, WASHC2C, WBP1L, WDR13, WDR47, WDR97, WDTC1, WFDC3, WIPI1, XBP1, XRN1, YPEL2, YPEL3, YPEL4, ZBED3, ZBTB20, ZBTB41, ZCCHC14, ZCCHC24, ZCWPW1, ZER1, ZFAND6, ZFP3, ZFPM1, ZFTRAF1, ZFYVE1, ZFYVE28, ZG16B, ZKSCAN7, ZMAT1, ZMAT4, ZMYND12, ZNF117, ZNF138, ZNF213, ZNF219, ZNF251, ZNF253, ZNF334, ZNF358, ZNF362, ZNF396, ZNF397, ZNF428, ZNF429, ZNF436, ZNF462, ZNF467, ZNF497, ZNF516, ZNF532, ZNF554, ZNF579, ZNF580, ZNF599, ZNF606, ZNF610, ZNF618, ZNF680, ZNF688, ZNF704, ZNF713, ZNF773, ZNF775, ZNF846, ZNF862, ZNF880, ZSCAN2, ZSCAN23, ZSCAN31, ZSWIM3
Column: 41467_2022_34559_MOESM3_ESM.xlsx-Figure_2-Unnamed_14

Genes (1190): AAR2, ABCB10, ABCF2, ABHD10, ABHD3, ABL2, ACAT1, ACAT2, ACVR1B, ACVR2B, ADAM17, ADAM19, ADAMTS12, ADAMTS6, ADAT2, ADCY3, ADGRG1, ADGRG6, ADIPOR1, ADPGK, ADSL, AEN, AFAP1, AGMAT, AGO2, AHCY, AIDA, AIMP2, AIRIM, AK2, AK4, AKAP11, AKTIP, ALDH6A1, ALG8, ALG9, ALMS1, ALYREF, AMER1, AMMECR1L, AMOTL2, ANAPC1, ANAPC7, ANKRD1, ANKRD13A, ANKRD13C, ANKRD33B, ANKRD36, ANKS6, ANLN, ANO6, ANXA3, AOX1, AP4E1, API5, APOL6, APTX, AREG, ARHGAP10, ARHGAP11A, ARHGAP11B, ARHGAP19, ARHGAP33, ARHGEF26, ARHGEF39, ARL4A, ARL6IP1, ARL6IP6, ARPC1A, ARSJ, ASB1, ASF1B, ASNS, ASPH, ATAD2, ATAD3B, ATAD5, ATP11C, ATP13A3, ATP5MC1, ATP6V0A4, ATRIP, AURKA, AURKB, AXL, B3GALNT2, B3GNT5, B4GALT2, BACE1, BACE2, BAG2, BCCIP, BCL2, BDNF, BEND3, BEST3, BIRC3, BIRC5, BLM, BMAL2, BMP2K, BOLA3, BOP1, BORA, BRCA1, BRI3BP, BRIP1, BRIX1, BTBD10, BTG3, BUB1, BUB1B, BUD13, BYSL, C17orf58, C21orf58, C3orf52, C5orf34, CA13, CA2, CAD, CAPZA1, CARNMT1, CASP7, CAV2, CAVIN4, CBFB, CCBE1, CCDC117, CCDC15, CCDC150, CCDC50, CCDC68, CCDC86, CCN1, CCN2, CCNA2, CCNB1, CCNB2, CCNE1, CCNF, CCT8, CD164, CD276, CD44, CDC20, CDC23, CDC25A, CDC25C, CDC45, CDC6, CDC7, CDCA2, CDCA3, CDCA4, CDCA5, CDCA7, CDCA8, CDIN1, CDK1, CDK2, CDK6, CDK8, CDKN3, CDT1, CENPF, CENPH, CENPI, CENPK, CENPL, CENPM, CENPN, CENPO, CENPP, CENPQ, CENPW, CEP55, CEP78, CEP85, CERS2, CFAP20, CGAS, CHAC2, CHAF1A, CHAF1B, CHEK1, CHID1, CHRAC1, CHRNA5, CHUK, CIP2A, CIT, CKAP2L, CKAP4, CKS1B, CLCN4, CLCN5, CLIC5, CLIP1, CLMP, CLN6, CLSPN, CLUH, CMIP, CMPK1, CMSS1, CNIH4, CNN2, CNOT9, CNTRL, COL4A1, COLGALT1, COMMD2, CPA4, CPAP, CPD, CRCP, CREB5, CREG1, CRIM1, CRLF3, CRTC3, CRY1, CSF2, CSPG5, CSRNP1, CTNNA1, CTNNAL1, CTPS1, CYBRD1, CYP24A1, CYTH3, DAW1, DAZAP1, DBF4B, DCLRE1A, DCLRE1B, DCP1A, DCP2, DCTPP1, DDAH1, DDIAS, DDX10, DDX31, DDX39A, DDX47, DDX52, DDX55, DEPDC1, DEPDC1B, DESI2, DHFR, DHODH, DHRS13, DHX15, DHX37, DIAPH3, DICER1, DIMT1, DIP2B, DIPK2A, DIS3L, DKC1, DKK1, DLGAP5, DMBT1, DNA2, DNAJA3, DNAJC8, DNAJC9, DNMT1, DOLPP1, DONSON, DPAGT1, DPH2, DPM2, DPY19L3, DSCC1, DSG2, DSN1, DTL, DTYMK, DUSP14, DUSP16, DUT, DYNC1LI2, E2F1, E2F2, E2F4, E2F5, E2F6, E2F7, E2F8, EARS2, EBNA1BP2, ECE2, EDEM1, EEF1AKMT2, EEF1E1, EEF2KMT, EFCAB14, EFEMP1, EHD4, EIF2AK3, EIF2S2, EIF3J, EIF4EBP2, ELOVL5, ELOVL7, EME1, EMG1, EML5, ENOPH1, ENTPD7, ENTR1, EOGT, EPDR1, ERCC6L, ERFE, ERI2, ERLIN1, ERLIN2, ERO1A, ESPL1, ESYT1, EVI2A, EVI2B, EXO1, EXOSC2, EXOSC5, EXOSC8, EZH2, F3, FABP5, FADS1, FAF2, FAM107B, FAM111A, FAM111B, FAM120A, FAM216A, FAM234B, FAM24B, FAM3C, FAM81A, FAM89A, FANCA, FANCB, FANCG, FANCI, FARSB, FAT3, FAT4, FBL, FBXL5, FBXO17, FBXO43, FBXO5, FEN1, FERMT1, FGF1, FGF5, FKBP14, FKBP4, FKBP5, FKTN, FLG, FN3KRP, FNDC3B, FSTL1, FZD6, G3BP1, GAB3, GABPB1, GADD45B, GALNT11, GALNT14, GALNT2, GALNT3, GALNT6, GAR1, GCH1, GCSH, GEMIN4, GFPT2, GGCT, GINS1, GINS2, GINS3, GJA3, GJB2, GK5, GLIPR1, GLTP, GMCL1, GMNN, GNL3, GNPDA1, GNPTAB, GPATCH4, GPC6, GPHN, GPN3, GPR180, GPR3, GPR83, GPRC5A, GPSM2, GPX8, GRHL1, GRPEL1, GTF2F1, GTF3C2, GTSE1, GXYLT1, H2AC11, H2AC12, H2AC14, H2AC15, H2AC20, H2AC21, H2AC4, H2AC6, H2AZ2, H2BC11, H2BC12, H2BC14, H2BC15, H2BC17, H2BC18, H2BC21, H2BC3, H2BC5, H3C1, H3C10, H3C13, H3C2, H3C3, H4C1, H4C16, H4C2, H4C8, HACD2, HAL, HASPIN, HAT1, HAUS2, HAUS5, HAUS7, HBEGF, HDAC9, HDDC2, HELLS, HHIP, HIRIP3, HJURP, HMGB1, HMGB2, HMGN1, HMGN2, HMMR, HMOX2, HNRNPAB, HOMER2, HRH1, HROB, HSPA4L, HSPA8, HSPD1, HSPE1, HTR1D, HYLS1, HYOU1, IARS1, ICMT, IER3IP1, IFIT5, IFRD2, IKBIP, IL11, IL12A, IL15, IL15RA, IL31RA, IMP4, INCENP, IPMK, IPO11, IPO5, IQGAP3, ISG20L2, ITGAV, ITGB2, ITGB3BP, JAG1, JAZF1, JPH1, KARS1, KCMF1, KCTD2, KCTD5, KDELR3, KDM1B, KIF15, KIF18A, KIF18B, KIF20A, KIF22, KIF23, KIF24, KIF2C, KIF3B, KIF4A, KIFC1, KLF10, KMT5A, KNSTRN, KNTC1, KPNA2, KRAS, KRT80, LAMB3, LARP1B, LASP1, LATS2, LBR, LCOR, LDLRAP1, LETM2, LIF, LIG1, LIG3, LIN52, LIN9, LINS1, LMAN1, LMBRD2, LMNB1, LMNB2, LNPEP, LONRF1, LONRF3, LPAR1, LPGAT1, LRP8, LRR1, LRRC2, LRRC69, LRRFIP1, LSM11, LSM5, LSM6, LTV1, LYAR, LYPD6, LYPLA1, MAD2L1, MAD2L2, MAFF, MAGT1, MAK16, MALL, MAN2A1, MAN2A2, MANBAL, MANEAL, MAP1B, MAP3K1, MAP3K14, MAP3K2, MAPDA, MAPK9, MAPRE1, MASTL, MAT2B, MBNL3, MBOAT1, MBTPS2, MCAM, MCIDAS, MCM10, MCM2, MCM3, MCM4, MCM5, MCM6, MCM7, MCM8, MCMBP, MCOLN2, ME2, MED20, MED22, MEIS2, MELK, MEST, METAP1, METTL16, METTL2A, METTL2B, MFAP3L, MICB, MIER3, MIS18A, MKI67, MLEC, MLX, MMACHC, MMD, MMS22L, MND1, MNS1, MOB1A, MPHOSPH9, MRM1, MRPL24, MRPL3, MRPL9, MRTO4, MSANTD3, MSH2, MSRB3, MTBP, MTFP1, MTFR2, MTHFD1, MTHFD1L, MTHFD2, MTLN, MTUS1, MTX3, MUSK, MVB12B, MYBBP1A, MYBL1, MYBL2, MYEOV, MYL12B, MYLK, MYO19, NAA60, NAE1, NASP, NAT10, NCAPD2, NCAPD3, NCAPG, NCAPG2, NCAPH, NCAPH2, NCEH1, NCOA4, NDC80, NDUFAF4, NDUFS1, NECAP2, NEIL3, NEXN, NFE2L3, NFKB1, NFXL1, NGDN, NIP7, NIPAL3, NKX3-1, NLE1, NME1, NOC3L, NOCT, NOL6, NOLC1, NOP16, NOP2, NOP56, NOP58, NOTCH2, NPAT, NR2C2AP, NRF1, NRM, NSD2, NSMAF, NSUN2, NT5DC2, NT5DC3, NTN4, NUF2, NUFIP1, NUP155, NUP188, NUP205, NUP35, NUP42, NUP50, NUP54, NUP62, NUP85, NUSAP1, NXT1, OCLN, ODC1, OGFOD1, OGFRL1, OIP5, ORC1, ORC3, ORC6, OSMR, OTUD3, OTUD4, OXCT1, P2RY2, P3H2, PA2G4, PABIR2, PAFAH1B1, PAFAH2, PAICS, PAK1IP1, PAPSS2, PAQR3, PAQR5, PARP1, PARPBP, PASK, PAWR, PAXIP1, PBK, PCGF6, PCLAF, PCNA, PCNP, PDCD11, PDCD7, PDE10A, PDE12, PDE1C, PDE3B, PDGFA, PDSS1, PDXP, PDZD8, PEA15, PEF1, PES1, PFAS, PGAM5, PGM2, PGRMC2, PHF19, PHF2, PHF5A, PHF7, PHLDB2, PHLPP2, PHTF2, PID1, PIF1, PIGU, PIGW, PINX1, PKN3, PLAU, PLD6, PLEKHA6, PLEKHB2, PLK1, PLK4, PMM2, PMP22, PNO1, POC1A, POGLUT1, POGLUT3, POLE, POLE2, POLH, POLQ, POLR1A, POLR1G, POLR2C, POLR2D, POLR3G, POP1, PPA1, PPAT, PPIB, PPIF, PPIH, PPIL1, PPM1G, PPME1, PPP1R2, PPP2R1B, PPP6R3, PPRC1, PRC1, PRELID1, PRELID2, PRICKLE1, PRIM1, PRKACB, PRKAG2, PRKDC, PRKX, PRMT3, PRMT6, PROSER2, PRPS2, PRR11, PRR16, PRRG1, PRRG4, PSMA4, PSMC3IP, PSMD14, PSMD5, PSMG1, PSRC1, PTBP1, PTBP3, PTDSS1, PTGER4, PTGES3, PTMA, PTPDC1, PTPN1, PTPN9, PTPRF, PURA, PUS1, PUS7, PUS7L, PVR, PWP2, PXDC1, PXK, PYGO1, QSOX2, RAB12, RAB14, RAB38, RAB3IP, RAB5C, RABEPK, RACGAP1, RAD51, RAD51AP1, RAD54B, RAD54L, RAD54L2, RANBP1, RANBP17, RAP2C, RASA2, RASAL2, RASSF1, RAVER2, RBM14, RBMS1, RBMS2, RCC1, RCN1, RDH11, REEP3, REL, RELT, RFC2, RFC3, RFC4, RFC5, RFTN1, RFWD3, RHEB, RHNO1, RIBC2, RIC1, RMI1, RMI2, RMND5A, RNF138, RNF38, RNF4, RPA1, RPA2, RPIA, RPL22L1, RRAGD, RRM1, RRM2, RRP12, RRP8, RRP9, RRS1, RSL1D1, RTKN2, RTTN, RUBCN, RUMY2, SAAL1, SACK1D, SACS, SAMD4A, SCARB2, SCFD2, SCLT1, SCML1, SCML2, SCOC, SDC4, SEC11A, SELENOI, SEMA3D, SEMA3E, SENP1, SENP2, SENP5, SERBP1, SERINC3, SERPINB9, SERPINE1, SF3A3, SFMBT1, SFN, SFXN1, SFXN2, SFXN4, SGK1, SGO1, SGO2, SH2D4A, SH2D5, SH3RF1, SHCBP1, SHMT2, SINHCAF, SKA1, SKP2, SLBP, SLC16A7, SLC19A2, SLC25A15, SLC25A24, SLC25A30, SLC25A32, SLC25A5, SLC2A1, SLC2A13, SLC31A2, SLC35D4, SLC35F2, SLC35G1, SLC37A4, SLC39A14, SLC39A6, SLC3A2, SLC41A1, SLC41A2, SLC43A3, SLC46A1, SLC46A3, SLC4A4, SLC5A3, SLC5A6, SLC7A1, SLC7A5, SLC7A6, SMAGP, SMIM13, SMPD4, SMYD5, SNAI2, SNRNP40, SNRPA1, SNRPD1, SOAT1, SORCS3, SPAG5, SPC24, SPDL1, SPIB, SPTLC2, SQLE, SREK1IP1, SRM, SRXN1, SSR3, ST6GALNAC5, STARD7, STEAP1, STIL, STK40, STRIP2, STS, STX11, STYK1, STYX, SUCO, SUMO3, SUSD4, SUSD5, SUV39H1, SUV39H2, SYDE2, TACC3, TAF13, TAF4B, TAF5, TAF5L, TAP2, TBC1D2, TCEA1, TCF19, TCHP, TCOF1, TCTN3, TDG, TDP1, TEDC2, TEX30, TFAP4, TFB2M, TFDP1, TFRC, TGDS, THOC6, THSD4, TICRR, TIGD7, TIMCC, TIMELESS, TIMM10, TIMM8A, TIMM9, TIPIN, TK1, TLCD3A, TM4SF1, TM9SF3, TMA16, TMED10, TMED2, TMED8, TMEM106C, TMEM109, TMEM123, TMEM138, TMEM158, TMEM170A, TMEM200B, TMEM201, TMEM245, TMEM268, TMEM33, TMEM41A, TMEM64, TMEM69, TMOD2, TMPO, TMPPE, TMTC3, TMX3, TNC, TNFAIP3, TOMM22, TOMM40, TOMM40L, TOP2A, TOP3A, TOPBP1, TOR1B, TPM4, TPX2, TRAF2, TRAF3, TRAIP, TRAK2, TRAP1, TRIM28, TRIP13, TRMT6, TRMT61A, TROAP, TSR1, TTF2, TTI1, TTPAL, TUBA1B, TUBA1C, TUBB, TUBB4B, TUBB6, TUBE1, TUBG1, TUBGCP3, TWF1, TXLNA, TXLNG, TYMS, U2AF1, UAP1, UBAP2, UBASH3B, UBE2C, UBE2E2, UBE2N, UBE2T, UBQLN1, UBR7, UCHL3, UFD1, UHMK1, UHRF1, ULBP2, ULBP3, UNG, URB1, URB2, USP36, USP37, USP38, USP43, USP53, UTP15, UTP18, UTP4, VANGL1, VARS1, VKORC1L1, VPS25, VRK1, VTI1B, WASHC4, WDCP, WDFY1, WDHD1, WDR3, WDR5, WDR62, WDR74, WDR77, WEE1, WT1, WTIP, WWC2, WWTR1, XPO5, XPO6, XPR1, XRCC2, XRCC3, XYLB, YAP1, YARS1, YEATS4, YOD1, YRDC, YWHAH, YWHAZ, ZC3HAV1L, ZCCHC8, ZCCHC9, ZDHHC18, ZDHHC6, ZFP69, ZFYVE9, ZHX1-C8orf76, ZMAT3, ZNF114, ZNF142, ZNF215, ZNF275, ZNF317, ZNF331, ZNF367, ZNF395, ZNF410, ZNF441, ZNF442, ZNF587B, ZNF625, ZNF649, ZNF689, ZNF695, ZNF726, ZNF749, ZNF878, ZNF90, ZNF93, ZWINT
Column: 41467_2022_34559_MOESM3_ESM.xlsx-Figure_2-Unnamed_17

Paper: PMC9643419 (part 2 of 4)
